Paper: PMC3108149
Gene lists read by software from the paper's tables and supplementary files (Rummagene). Names were converted to human gene symbols, whatever the organism studied; row order is not kept.

Column: v1.xml-Table_2-Locus
Genes (5): COMT, PRODH, RANBP1, RTN4R, ZDHHC8
